Paper: PMC11528452
Gene lists read by software from the paper's tables and supplementary files (Rummagene). Names were converted to human gene symbols, whatever the organism studied; row order is not kept.

Column: ijbsv20p5531s1.pdf-1-IHC
Genes (6): AHNAK, FABP4, GFAP, PECAM1, TGFB1I1, TXNIP
